Paper: PMC8964691 (part 3 of 3)
Source: Rummagene, which extracts columns of genes from supplementary tables. Genes are given as human symbols even where the study used another organism, and not in the table's order.

Column: 41398_2022_1898_MOESM3_ESM.xlsx-SFARI_ASD_genes-Unnamed_1
Caption: ASD risk in humans, we generated hFOs from two normal hiPSC lines (U1M, male; U**2**)  Supplementary Table 2
Genes (905): PITX1 DOCK4 DAGLA CNTN5 PRKCA CSDE1 POLA2 ZFYVE26 COL28A1 ZNF385B CACNA1G FAM47A SMAD4 DPYD CEP135 KCNMA1 YWHAE SLC45A1 PLAUR TPO SMC1A RLIM KDM5B TRIM33 USP15 KCNS3 KANSL1 NRXN3 APBB1 DIXDC1 AGO4 PPP2R5D DOCK1 PLCB1 GALNT14 SETD5 RBFOX1 KCNQ3 HECW2 CYLC2 CDH13 SRCAP WNK3 MED13L MUC12 SLC22A9 DLX2 ATP2B2 VSIG4 DLGAP1 DUSP15 PRKD1 RFX3 SEMA5A VDR EP400 SET AZGP1 SCN2A PCM1 EEF1A2 TSPAN4 DOCK8 ST8SIA2 VIL1 KMT2A MUC4 KMT5B TAOK1 IL1R2 CARD11 SHANK2 NRP2 MSANTD2 KATNAL1 MAOA MFRP RNF25 NEGR1 DYNC1H1 KDM3B BAZ2B DPP4 STX1A RALA PCDHA13 MIB1 GRID2 KDM4C BTRC DYDC2 DSCAM CDC42BPB PPFIA1 ESRRB MSR1 PTPRT TTN GRIK4 TBC1D5 ZNF18 RANBP17 SMURF1 OTUD7A ASH1L FOXP1 KAT6A RAB2A DMD PTCHD1 GRIK3 CSNK1E IQSEC2 USP9Y PCDH19 CNTNAP4 UNC79 MARK1 PTPRB UBR5 PSD3 NBEA CIC PER2 CACNA1H TET2 CASZ1 ZNF548 CEP290 STXBP1 RAD21 DPP10 TRAPPC9 ZNF804A GTF2I CCDC91 TDO2 GPC6 CX3CR1 OR52M1 ETFB GNB1L SON PCDHA8 MYO16 FOXP2 HTR3C MEF2C GRID1 RAB11FIP5 DOLK KAT2B CD38 CHD8 BCORL1 ESR2 AGAP2 BTAF1 SNX14 BRAF TAF6 BBS4 ARHGAP32 CDH9 DVL3 RHOXF1 CCT4 CEP41 SYN2 KCNC1 CCSER1 CHD1 NDUFA5 MYO5C ANKS1B ASXL3 KIF5C KIRREL3 RIMS1 TSPAN7 EBF3 ARID2 RIMS3 YY1 LEO1 PDCD1 ACHE SYN1 PHIP SOX5 ADCY3 GUCY1A2 SETDB1 PIK3R2 CCIN NCKAP1 CHAMP1 NR2F1 ELOVL2 KCNQ2 MBD1 ABCA10 GIGYF2 CHD3 CLCN4 DEPDC5 ADRB2 KATNAL2 SAMD11 HNRNPH2 QRICH1 USP45 CACNA1A CTNND2 WDR26 DPP3 NR4A2 CACNA1C CYP11B1 SBF1 JMJD1C SLC1A1 SMARCC2 SHANK3 PCDHA1 P2RX5 TRIO KMT2C CUL7 KCNJ10 SLC35B1 USP7 MEMO1 XPO1 NF1 SLC4A10 GRM5 TSLIG3C HDAC4 OR2T10 TBX1 AHI1 TSC2 INTS6 ANXA1 CDH11 CTCF ARHGAP5 PBX1 DIP2A SETD2 CACNA2D1 PCDHA4 PSMD12 ASAP2 CHKB KDM6A AMPD1 CACNA1D NRCAM MCM6 PCCA POU3F3 PREX1 ZNF517 NR1D1 GABBR2 RIT2 EN2 DLG4 NSMCE3 AVPR1A KLF16 PLCD4 PON1 SLITRK5 SLC25A39 NRXN2 WASF1 EGR3 RELN KHDRBS2 RAC1 PRODH LMX1B POMT1 TCF4 PCCB NEXMIF ATP1A1 PNPLA7 NACC1 STXBP5 GDA ACY1 FHIT CGNL1 WDFY3 EXOC5 HTR1B SND1 CPT2 CADPS UBE3A TRPM1 MYH4 NFIB SRSF11 GNAS HIVEP2 SCN4A CAMK4 ZNF462 TAF1C ARX DMWD WDFY4 PRKN GALNT8 MCPH1 SYT17 NXPH1 NTNG1 KDM1B NPAS2 TRAF7 DRD1 NLGN4Y NUDCD2 SETD1B NEO1 CHMP1A DMXL2 FBXO11 ZNF827 SLC9A9 P4HA2 CELF6 FAN1 SHANK1 KDM4B PACS2 C15orf62 TSPAN17 PCDHA12 SPARCL1 GPHN CAMK2A TRAPPC6B SETBP1 DNAH3 FBN1 LRRC4 PAK1 ASTN2 NSD1 NR3C2 RGS7 TAF1 DEAF1 C12orf57 CIBAR2 CIMAP1D PCDH9 CMPK2 CNTNAP5 MAOB CYP27A1 PPP2CA AGMO TM4SF20 PYHIN1 CCNG1 RAB39B SYAP1 DST MYT1L DISC1 MEGF11 PRPF39 XPC NIPA1 MNT MEGF10 ZBTB20 TBC1D31 PRICKLE1 SH3RF3 CPZ VPS13B HSD11B1 CNR1 GPR37 ARNT2 PCDHA5 SGSM3 SLC6A8 PTPN11 PLXNB1 PATJ UNC13A SLC24A2 ASMT HMGN1 THBS1 SDC2 NTRK2 GPX1 KRT26 REEP3 DLG2 UIMC1 ARHGEF10 DLX3 GPD2 NTRK1 CECR2 ZWILCH PCDHA9 CADPS2 GGNBP2 SMARCA4 CACNB2 AGO3 KDM6B HLA-B CHRM3 GRIP1 PHF2 LRRC1 SLC9A6 NINL SIK1 DENR ANK2 NLGN2 NTNG2 EXOC3 NUP133 PAK2 KCNB1 KCTD13 CLN8 BCL11A SCN8A DPYSL3 LILRB2 SF3B1 NCKAP5 TOP3B SYNE1 TRIP12 PHRF1 MBOAT7 HYDIN MECP2 YTHDC2 DMPK CCNK PAX6 ADSL ANKRD11 PRICKLE2 HTR3A MLANA RORB CHD7 CC2D1A MRTFB PHF8 APBA2 HOXA1 ATP6V0A2 WWOX RPS6KA3 RPS6KA2 DNMT3A SNTG2 BCAS1 BICDL1 BRCA2 CHRNA7 KPTN KIAA1586 ABCA13 SMC3 PTK7 IRF2BPL LAMA1 SLC22A15 ITPR1 PLXNA4 ASPM HNRNPU RPL10 TERB2 FAT1 GATM GABRB3 ZNF626 TCF20 DLL1 RALGAPB CAPRIN1 TBR1 YEATS2 RAPGEF4 OR2M4 ZBTB16 SPP2 ELAVL3 CAPN12 SERPINE1 IQGAP3 IL1RAPL2 TBCK RERE DLX6 SHOX MBD6 ITSN1 EXT1 LEP MBD5 CNKSR2 UBE3C ADSS2 ROBO2 KCND2 TECTA LRFN2 CDH10 FMR1 CADM1 ACTB MED13 CDH8 HIVEP3 RBM27 PCDHA3 BRSK2 OXT CD99L2 OPHN1 ARHGEF9 ERG DNER ABAT USP9X PTPRC SMG6 OCRL CNOT3 TRRAP SYNGAP1 ZNF292 TBC1D23 H2BC11 NIPBL ZC3H11A SPAST DLGAP3 KCNK7 DHCR7 MBD3 CHD2 FEZF2 UPF3B SRGAP3 SLC25A27 RHEB TBL1X EHMT1 TANC2 INPP1 ZNF559 GABRA3 PCDH15 VASH1 PPP1R1B RAB43 LIN7B STAG1 SLC6A1 DRD2 KCND3 NAV2 CCDC88C PAPOLG KDM5C PER1 PHF21A SATB2 KCNJ15 THRA KMT2E TLK2 STK39 AVPR1B NCOR1 ZSWIM6 ACE SLC12A5 DIPK2A CTNNA3 CNTN3 CD276 RAI1 NFE2L3 MCM4 CREBBP DYDC1 JARID2 SEZ6L2 PRKAR1B TAOK2 GLO1 BIRC6 FGA MTHFR EMSY CUX1 PCDHA10 TNRC6B SYNJ1 AHDC1 PCDHA6 CTTNBP2 PCDHA2 ADNP ARHGAP11B NAA15 PHF3 ARID1B PLXNA3 CACNA1I TBL1XR1 BST1 ADK ADCY5 SLC29A4 GOLM2 POT1 HLA-DPB1 HERC2 EPC2 UBN2 PARD3B AUTS2 PTGS2 GPR85 CACNA1E SMARCA2 FBXO40 CHRNB3 DNAH17 KIF13B AGTR2 SLC7A3 DPP6 EXOC6B CNTNAP3 EFR3A ASB14 NFIA PEX7 SLC6A3 SOD1 KRR1 CUX2 RNF135 PRKD2 PACS1 HCFC1 TTI2 SCP2 ODAD4 SNX5 ACTN4 CAMK2B SAE1 CNGB3 MACROD2 ERBIN RORA GLRA2 DNAH10 SCN1A DDC GRIA1 ADORA3 OTX1 MED12L AR FBXO33 MBD4 TSC1 EPPK1 EXOC6 FABP5 PCDH10 MYO9B GRID2IP RNF38 DHX30 GRM7 MYH10 UNC80 PRKDC CNTNAP2 CTNNA2 ALDH5A1 TMLHE GRIN1 CLASP1 DAPP1 ALG6 ST7 ABCA7 DDX3X ERMN POMGNT1 PIK3CG SGSH MTOR CNTN4 MDGA2 SLC6A4 DIP2C CTNNB1 SYNCRIP CUL3 PAH GLIS1 GSTM1 SCN9A HLA-DRB1 NLGN4X DRD3 LZTR1 EPHB2 OFD1 GPC4 CACNA1F CMIP NLGN1 SLC38A10 SLCO1B3 ELP4 LRFN5 SYT1 TERF2 SASH1 PDK2 CDH22 CPEB4 PRR12 SNAP25 ANK3 PPP2R1B SLC27A4 LRBA ELAVL2 NUAK1 TRPC6 HLA-A GRIK5 UPF2 C4B HECTD4 LRP2 HDLBP OR1C1 GRIN2B CADM2 ADA TMEM39B PAFAH1B2 NIPA2 PCDHA11 AGO1 KIF14 HDAC8 CDK13 GAS2 NAALADL2 CNTN6 USH2A PCDHA7 UBE2H CLTCL1 PDE1C LZTS2 CACNA1B STYK1 LRP1 METTL26 SCFD2 PCDH11X ATP10A GABRA4 ATRX PCDHAC2 TCF7L2 CASK SSRP1 AGAP1 SLC1A2 DDX53 PTBP2 AGBL4 TSHZ3 PHB1 WNT1 VAMP2 DLG1 ACTL6B CA6 HOMER1 TSPOAP1 MET KANK1 MYO5A FCRL6 PTEN NRXN1 MEIS2 SETDB2 GABRG3 GIGYF1 MYO1E PLN CIB2 CSMD1 RASSF5 ATP1A3 POGZ WAC SLC7A7 CACNA2D3 APH1A DPYSL2 RAD21L1 OXTR BRD4 MTF1 ZNF774 ILF2 PRKCB GRIA2 PCDHAC1 IMMP2L NTRK3 SLC7A5 NFIX BCKDK TUBGCP5 EIF3G HEPACAM SPEN INTS1 HUWE1 EP300 TM4SF19 ZMYND11 SIN3A CYFIP1 PPM1D MAPK3 GRIK2 ITGB3 PXDN GALNT13 FRMPD4 AFF2 LNPK HCN1 HRAS SLC25A12 CDK8 CDKL5 PAX5 ADORA2A LAMB1 PRUNE2 AKAP9 DYRK1A MAGEL2 EIF4E CELF4 NLGN3 AMT GRIN2A ICA1 ALDH1A3 BRWD3 IL1RAPL1 AP1S2 ZC3H4 FRK ZNF713 HLA-G DLGAP2 FOXG1 HS3ST5

Column: 41398_2022_1898_MOESM3_ESM.xlsx-SFARI_ASD_genes-Unnamed_3
Caption: ASD risk in humans, we generated hFOs from two normal hiPSC lines (U1M, male; U**2**)  Supplementary Table 2
Genes (908): SETDB2 ASXL3 NR3C2 ARHGAP32 GRIN1 PHIP ATRX MBD6 CUL7 MYH10 ROBO2 SDC2 ADCY5 CD276 SLC29A4 ZBTB20 POU3F3 TRPM1 GPX1 SCN1A KIF14 MTOR SLC12A5 KDM4C SHANK3 OR1C1 MCM4 PCDHA1 NCOR1 USP15 ST8SIA2 DIXDC1 ANKRD11 MET FMR1 SMURF1 LAMA1 HMGN1 CCNK TTN STXBP5 NDUFA5 SPEN EPPK1 PPFIA1 LRFN5 NRXN1 ALDH5A1 HEPACAM RNF38 CIBAR2 SATB2 MARK1 GRM7 ZNF713 TSPAN4 PCDH9 PCDH15 SAMD11 PEX7 DLX2 RAB43 TSC2 GABBR2 RGS7 SND1 CLASP1 SMAD4 SRCAP MBD3 MTF1 FHIT UPF2 CACNA1I RIMS3 PHF2 POMGNT1 PPP2CA NLGN1 PREX1 HYDIN MYT1L KRR1 CADPS2 PALS2 ADK STYK1 THBS1 TERB2 PCCB GLIS1 GALNT13 USP45 SYNGAP1 DMPK CCIN CTTNBP2 SLC7A5 CTNNA2 DNAH17 NAALADL2 HS3ST5 METTL26 RAB39B SEMA5A KCNS3 DIPK2A ARHGEF10 MLANA KMT2E CNR1 SYNCRIP CLTCL1 CACNA1B GIGYF1 SPARCL1 KATNAL1 CAPN12 ESR2 TBCK SLC1A1 CNTNAP2 SLC25A39 NFE2L3 YEATS2 CHMP1A TMEM39B MYO16 PRPF39 HNRNPU FRMPD4 BRSK2 CADM1 CHD2 RPL10 CUX2 DENR KCNB1 ADSL CC2D1A CDH13 DPP3 NIPA1 RPS6KA2 KDM5C PLXNA3 AGBL4 NRP2 PDCD1 DLX3 PBX1 ACD CEP135 PTPRB STAG1 TAF1 LNPK GRIK3 PCDHA13 RAC1 NBEA UPF3B VSIG4 KRTAP11-1 RHEB PNPLA7 TRAPPC6B GGNBP2 DHCR7 KIAA1586 SCP2 ACTB ASH1L IMMP2L GRID2 NUAK1 HOMER1 SAE1 CYP11B1 KCNK7 DYDC1 NRXN3 PTPRC UBN2 ZNF517 SRGAP3 INPP1 PHF8 NOTCH2NLA DPYD ODAD4 CNTNAP5 MEIS2 SMC1A MEF2C TBC1D5 KHDRBS2 TET2 STK39 OFD1 CEP41 PTGS2 PHF21A NCKAP1 SYAP1 CCDC88C ZBTB16 UBE2H BCAS1 SLC22A9 EXOC5 TRAF7 ERG HTR3A MED13 MED13L ANXA1 TSPAN7 SSRP1 ZNF292 NEXMIF NXPH1 SLITRK5 NRXN2 KDM4B EXOC3 FOXG1 RANBP17 ZC3H11A FCRL6 PLXNB1 CACNA1G MBD1 ARNT2 TRRAP NCKAP5 OR52M1 TUBGCP5 AKAP9 IL1R2 WDFY3 RERE RAB11FIP5 PLAUR EEF1A2 PRICKLE1 VIL1 DOCK8 ANKS1B DAPP1 DNAH10 GATM OPHN1 RALGAPB CARD11 DLX6 TECTA ESRRB ABCA10 ALDH1A3 CACNA1H PARD3B ASAP2 MUC4 MYO5C SBF1 CPEB4 PRUNE2 SLCO1B3 EGR3 SHOX PCDHA7 PLCD4 MEMO1 EFR3A EPHB2 CAMK4 DMXL2 DISC1 GABRB3 USH2A CREBBP DLG4 OCRL CADM2 ATP1A1 NINL PTPN11 SEZ6L2 MBD4 GAS2L3 ACTL6B INTS6 JMJD1C ADCY3 MCM6 PTPRT TRPC6 CNTN5 DPYSL2 RELN ETFB ILF2 GIGYF2 CAMK2A KCTD13 MRTFB DNMT3A CHRM3 TCF20 KIF5C CHD8 DIP2A KDM3B QRICH1 FBXO11 ERBIN IQGAP3 ELP4 ABCA13 AR CELF6 CA6 PYHIN1 CDK13 SMARCA4 RBFOX1 CSNK1E AMPD1 KRT26 GRM5 SLC22A15 BIRC6 VDR NAV2 SH3RF3 GRID2IP LILRB2 SASH1 CDC42BPB KPTN ZC3H4 NLGN4Y WASF1 YWHAE WNK3 EBF3 GRIP1 PER1 CNTN3 PRKN PTBP2 RLIM TBC1D23 GPR37 CACNA2D3 GRIN2A TBX1 HCN1 OR2M4 RASSF5 SPP2 TM4SF19 LZTS2 DLGAP1 SLC4A10 TRIM33 ZNF804A AGTR2 NTNG1 OXT SOS1 INTS1 KDM6B NSMCE3 UNC79 ZNF385B NAA15 UBE3C CDH11 FOXP1 CHD1 EHMT1 CEP290 STX1A PDK2 EXT1 DLL1 CSMD1 APBB1 DLGAP3 DLG2 HLA-A ZNF548 KLF16 ADRB2 PTCHD1 MFRP MYO9B CDKL5 ARHGAP11B MBOAT7 CASZ1 ITPR1 SF3B1 PATJ MYO5A PLN PCDHA10 GABRA3 CMPK2 TTI2 AHI1 TDO2 KCNMA1 COL28A1 ACY1 KCNJ15 ASTN2 P2RX5 VPS13B RAPGEF4 ASMT CNGB3 DOLK GDA SOD1 HECW2 PRR12 SLC7A7 EN2 SIN3A PRKDC ITGB3 EP300 SLC35B1 ARX CHAMP1 RIT2 CACNA1D GRIN2B SLC24A2 SLC27A4 KDM5B ATP10A POMT1 DIP2C SNAP25 AGO3 PAX5 SLC25A12 NTRK1 CDH10 CACNA2D1 GPR85 SETDB1 DLG1 MBD5 CHD3 PACS1 HLA-DPB1 MECP2 DLGAP2 USP7 CNTN6 SYNE1 CHRFAM7A SLC1A2 CSDE1 UBE3A SCN2A BRWD3 GPHN AP1S2 WDR26 KDM1B EIF4E ARID1B PAH DYRK1A PLCB1 GLRA2 MSR1 FBXO40 MSANTD2 KCNQ2 DYNC1H1 MTHFR BRCA2 TSPOAP1 SLC6A8 CR1 BAZ2B SLC6A3 EP400 PPM1D FAT1 SERPINE1 DRD1 CDH22 TNRC6B ZNF18 CADPS NR4A2 EXOC6B TRIP12 DEPDC5 NFIA HLA-G RAI1 GRIA1 AVPR1A PCDHA8 MAGEL2 DDX53 RFX3 UNC80 MYO1E AGAP2 ZNF462 CHRNB3 HCFC1 CCDC91 HSD11B1 GRID1 PHF3 OTX1 ARHGEF9 VAMP2 SLC6A1 PCDH19 CIC ELAVL3 CHKB AGO4 KCNJ10 PRODH H2BC11 ZMYND11 KIRREL3 PAX6 RBM27 SLC38A10 PAK2 NF1 CYLC2 CNTN4 XPO1 HRAS CDK8 SCFD2 BTRC UBR5 CACNB2 LRFN2 PPP2R1B SYNJ1 HECTD4 KDM6A SMARCC2 PTK7 RIMS1 GPD2 RALA ALG6 CHD7 CGNL1 NPAS2 ADORA2A ZSWIM6 DNER ELAVL2 WDFY4 NEO1 CNTNAP4 NUDCD2 PACS2 MEGF11 CNOT3 PCDHA11 ZNF774 CTNNB1 PTEN AVPR1B CUL3 GOLM2 TSLIG3C RAB2A CIMAP1D CTCF THRA MYH4 SNTG2 SYT1 DRD3 LEP DPYSL3 KMT5B PCDHAC1 POLA2 HOXA1 SETD2 PIK3CG REEP3 LAMB1 ZFYVE26 HDAC8 JARID2 ZNF827 ADORA3 SMC3 DDC KMT2A USP9Y ACE CLN8 DOCK1 KMT2C ARID2 RAD21L1 XPC YY1 RORA TERF2 KCNC1 YTHDC2 ASPM DDX3X FRK TCF7L2 TM4SF20 BTAF1 SIK1 MACROD2 ARHGAP5 C15orf62 RPS10 HLA-B STXBP1 CMIP PCDHA9 PPP1R1B FBN1 BCKDK GRIK5 PDE1C CECR2 RPS6KA3 MCPH1 SGSM3 RNF25 HTR3C SMARCA2 KCNQ3 EXOC6 TAOK1 DNAH3 PCDH10 SETD1B ICA1 APBA2 SETBP1 CD99L2 CACNA1A DOCK4 FABP5 SOX5 KIF13B CTNND2 SCN4A APH1A KCND2 ABCA7 SLC25A27 ADA GTF2I HDAC4 WWOX GNAS HIVEP2 DSCAM MIB1 LEO1 LRRC4 TSHZ3 AGMO MNT SLC45A1 SPAST CNKSR2 CPT2 TAOK2 SETD5 TSPAN17 AHDC1 SHANK1 VASH1 NIPA2 ERMN SNX5 MAOA ITSN1 NSD1 MDGA2 PITX1 OXTR NRCAM CAMK2B PRKCB SLC9A6 MEGF10 TRIO POGZ NFIB GPC6 NLGN2 CDH8 DMWD ADSS2 PON1 TBC1D31 PCDHA3 GPC4 SCN9A PCDHA4 SLC9A9 RAD21 CTNNA3 TBR1 FGA TRAPPC9 TAF1C P4HA2 DAGLA CELF4 AGAP1 PAFAH1B2 CYFIP1 TBL1X LIN7B NLGN3 IRF2BPL DEAF1 MED12L LRP2 TCF4 NTRK2 CUX1 SYT17 LRRC1 PCDHA5 TPO RHOXF1 PCM1 KANK1 SMG6 PCDH11X PSD3 TMLHE DRD2 ANK3 PHB1 GLO1 CPZ GABRA4 CACNA1C UNC13A KAT2B EMSY IL1RAPL1 PIK3R2 PCDHA6 RORB ATP1A3 OTUD7A ZNF559 ATP2B2 FEZF2 CACNA1F CASK GALNT8 FBXO33 FAN1 DVL3 USP9X MUC12 PCCA TAF6 KAT6A SNX14 PCDHA12 NACC1 GRIK4 PLXNA4 ADNP SHANK2 CYP27A1 DYDC2 NTNG2 DPP6 HUWE1 DMD BCORL1 HIVEP3 GRIA2 PRKAR1B AUTS2 CDH9 PCDHAC2 PCDHA2 DST GUCY1A2 GSTM1 KANSL1 CX3CR1 NTRK3 CLCN4 TANC2 ABAT NR2F1 HNRNPH2 PRICKLE2 ANK2 PRKD1 SCN8A AZGP1 ZNF626 CD38 IL1RAPL2 CNTNAP3 CCSER1 KCND3 GNB1L PRKCA CIB2 NEGR1 CACNA1E SLC6A4 LRBA EIF3G C12orf57 GRIK2 BCL11A BST1 RNF135 LRP1 OR2T10 MAOB DHX30 PAK1 NIPBL ELOVL2 GALNT14 TLK2 HERC2 BRD4 ST7L NLGN4X AFF2 ACHE SYN2 HTR1B TSC1 ATP6V0A2 FOXP2 BICDL1 WAC ZWILCH EPC2 PSMD12 SGSH FAM47A PAPOLG GABRG3 NFIX CAPRIN1 CCT4 HLA-DRB1 DPP4 AGO1 LZTR1 CCNG1 NUP133 BBS4 NR1D1 BRAF ASB14 IQSEC2 PPP2R5D SRSF11 MAPK3 TOP3B SYN1 WNT1 HDLBP DPP10 PRKD2 DUSP15 SLC7A3 TBL1XR1 PHRF1 ACTN4 LMX1B UIMC1 PER2 KATNAL2 PXDN AMT

Column: 41398_2022_1898_MOESM4_ESM.xlsx-VPA-DEGs_PPI_interactions-node1
Caption: P < 1.0E-16 with a majority of the overlapped ASD risk genes included (Fig. **3**)  Supplementary Table 3
Genes (389): KBTBD8 SCCPDH SLCO4C1 SNTB1 GADD45A PTPN3 MAP2K6 UNC5A CACNA1G SLC18A3 ADCY6 DRC1 CADM1 ATP1A2 CLDN10 PIP4K2A RHOF ARHGAP24 DCAF4 CTPS2 SHB FOXO4 LAMA4 TDRD6 EML4 PLCD1 GPER1 DNAH5 GABRB2 COL2A1 ITPKB BLVRA CENPQ PPP1R13L ACOT2 ADCY5 SRXN1 BDNF SAP30L SERPINH1 ADRB2 EGLN3 GRIK4 DDX17 CACNG5 CNTRL PDCL FBN1 F11R HDDC3 SYT13 IFI30 HDAC7 FGFR4 PLD1 LIN7A MRAP2 COL4A2 FLNA JADE2 HLA-A NRG3 FECH DPF3 CHRNA5 BMP5 PRKCB DLGAP2 ASPH ENTPD1 KIF17 SYNPR ALPL CCND1 CDK2AP1 KCNH1 CNNM4 MPV17L STARD13 CHD3 PLCG2 AKR1B1 UBE2E2 ADM2 GRIN2B CEBPA ALDOC CISD1 KCNC3 KCNB1 MYH14 NFKB1 LAMB2 ASPSCR1 GPR176 ENO4 KCNC1 PRKAA2 SYN2 PHF10 CFAP45 ATL3 DTNBP1 NTPCR AMOTL2 MYD88 BCL7C ATP2A3 CDH12 CRHR2 ACOT13 COL1A1 PPP2R5A C22orf15 CGN KCNJ3 HERC5 HSPA2 PLEKHG5 DIS3L SIRT4 ACTN4 BACC1 CAMK2G RAB26 TP73 FRMPD3 NALCN B9D2 ADAMTS5 ARHGAP44 ASH2L CAD GNG7 IL5RA MPDU1 MMP14 BCAS4 ALDH1A3 MUC3A TPM4 RAB3IP TP53 GLCE DRD2 PRKCQ RPS6KA2 BRD9 HPCA B3GNT8 FGD6 KCNS3 F2R ARSJ PRKCG CACNG8 CUL7 COBL WWOX EFNA3 CDH22 ERBB2 ARHGAP12 COL16A1 BEX5 PDK2 STC2 SLC2A3 ACSL3 AP1S3 STOM H4C16 SNAP25 CHRDL1 DTNB EEF1A1 CHML DPP10 RGS7BP CREG1 GNG4 PARVA EPC1 MCOLN1 AJUBA LMNB1 TCERG1L CLPB MPZ CMTM3 STX3 BMAL1 GTF2IRD2 MCL1 NRTN RAB39A CRTAP ESRRG GFRA3 TLN1 ELL2 HGSNAT IFITM2 SLC30A1 DGAT2 DXO KHDRBS2 PRKAR1B GLB1L2 LMOD1 LRP5 DCUN1D5 NFAM1 PLXNB3 CRHR1 EYA1 COL8A2 NCSTN PLCD3 CDKN1A HLA-B EML6 S100B PPP1R14A EPHB4 CALCRL OR2H2 ADAMTS15 ELOVL2 IRF5 CAMK1G LTBP3 DDX3X GFPT2 COL4A1 CHRM4 CAMK4 PDK1 AGL TP53I3 KEAP1 PKP2 AGER HDAC1 IQSEC2 ALDH1B1 FRK CRB1 ALK MAOA GLRX SLC25A4 PRPF40B GMDS IL17D DNAH1 HEBP1 SNPH TMEM176A C11orf87 MICU1 FBN3 DNAH9 GCA SPARC ABCA1 GANAB DTX1 ADAMTS4 FKBP10 SLC4A8 TLR5 H2AJ CNP MARCKS STX1A PRDM11 UBA7 MAN1A1 PIK3CD TK2 PPFIA4 IFITM3 SYN1 DOC2A C5 TEAD2 DEPDC7 NMNAT3 BAHD1 TGFB1 B3GALT1 IDH2 SYT1 DPYD DRC8 LAMA2 GABRG3 GALNT14 CCNB3 DNALI1 GHDC DNAAF1 ERBB3 SH3GL2 CYFIP1 MTX1 KCNH3 CEBPB SLC8A2 MED24 HMOX1 PLCB4 DHRS3 NOD1 KIAA0319 GABRD H1-0 CAB39L PPARGC1A BNIP3 RABEP2 SCG2 KLHL5 DISC1 RGS9 SEC11C LDB2 FKBP5 PLP1 GABBR1 ODAD1 ARHGAP18 CD40 LACTB ARTN EGFL8 BRPF3 LPIN1 GMIP PATZ1 CACNG7 B3GNT2 COL5A3 ITPR2 DNAH12 TACC1 GABRB3 DDX5 CHRFAM7A ITGB3 HYCC1 HLA-C GNAZ FRMD8 SLC10A4 RHOJ PACSIN1 H2AC6 CLSTN2 FBXO2 SYT7 PER2 TPM2 ERN1 GALNT18 IPMK PCDH10 TGFBR2 GPR37 BMP8B CCDC8 OGT H6PD NAPG CD82 EPHA8 RAB29 EPOR MCUR1 RHOBTB1 COL20A1 BLVRB AKAP1 PDCD4 RRM2B CYB5R4 SLC6A17 SUV39H1

Column: 41398_2022_1898_MOESM4_ESM.xlsx-VPA-DEGs_PPI_interactions-node2
Caption: P < 1.0E-16 with a majority of the overlapped ASD risk genes included (Fig. **3**)  Supplementary Table 3
Genes (389): JAKMIP1 WWOX CYFIP1 SCARB1 SCCPDH KLHL35 TP53I3 MYD88 MRAP2 PLCG2 PDCD4 OGDHL SLCO4C1 CACNG8 SUCLG2 IFITM2 SHB NRTN CRHR2 KCNJ4 TRIM22 DDX5 RFK TDRD6 UPP1 DNAH12 GJC2 UNC13B GHDC SLC39A11 SEC11C STAT4 TMEM176B IL17RA GRIN2B TPMT DNAH1 PPFIA4 C5 PLP1 RPP25 SLC35F2 UBA7 ENO4 TUBA4A CHD3 ITPR2 ALDH1B1 SYT7 PNPLA4 SSTR2 ST3GAL3 DRC1 NFAM1 PDCL PPARGC1A LIN7A HEBP1 KEAP1 RAB39A CNTRL ZFX SPARC TCEAL5 PGBD5 CHRM4 PADI2 SEC61A2 RHOJ OTUD7A IFITM3 EPHB4 SIRT4 DRD2 HS6ST3 RHOBTB1 UNC5D PTPN21 KCNJ9 HDAC7 HS6ST2 CUL7 MPP7 CRTAP RPS6KA2 GTF2IRD2B SMARCA2 TK2 DTNBP1 EPHA8 F11R CAMKK1 FOXO4 STOM GNG7 GPER1 FBN1 MARS2 NTPCR SHPK TDRD7 PLTP RYR1 DNAH9 WASF3 IDH2 PER2 TGFB1 COL5A3 SYT9 GFRA3 MAN1A1 RGS9BP TPK1 PRKAA2 HABP4 GCA HERC5 FBXO2 MYO6 S100B BRD9 SLC7A5 PIGH MED24 ENKUR WDR25 KLHL5 PRKCQ COL4A2 KCNIP2 RCC2 HDAC1 TMEM231 PPM1L REEP6 MAN1B1 SEMA4C GFPT2 TRADD STX1A CDK2AP1 SEMA3G GNL1 SNPH MAP2K6 RORB GADD45A SNAP25 KHK SIX5 PGAP3 SPATA18 GABBR1 SLC2A4 IFI30 PRKAR1B HDDC3 TPM4 STX3 TIAM1 TRAPPC5 TARBP1 STARD13 RGS4 CHRAC1 HLA-B PPP2R5A CDKN1A KAT7 LPIN1 PAK3 GABRD SYN1 ELOVL2 LAMA4 TP53 HPS1 TLN1 EML4 VIM PPP4R4 HAP1 NCSTN PARVA NOD1 STC2 TRIP6 PLOD3 ADAMTS5 WFS1 SYNPR COL1A1 VPS52 CACNG7 PGF GLYCTK PHF19 OGT PHF10 CEBPB LTBP3 YAP1 NMRK1 SH3TC2 TNS3 NABP1 TAX1BP3 UNC93B1 GABRB3 NDST4 RAB29 ZMYND10 MAOA TMEM87A SERPINH1 PDK2 KIF17 TXNDC16 SYN2 KAT6B USE1 TP73 GNG4 LAMB2 TDG USH2A SCN1A DNAAF1 MAP3K11 SVIP CDH7 THBS3 ERBB3 SYT1 SUDS3 RGS9 NRG3 GNAZ WSB1 NMNAT3 CRABP2 CENPQ H4C16 FBN3 RHOF DPF3 KITLG HRH2 ERBB2 PPARGC1B HGSNAT TGFBR2 CHRD MARCKSL1 UGDH MKKS PLD1 DENND2C COL20A1 H2AC6 CMTM8 MCL1 SNTG2 ZDHHC13 AMY2B MUC3A TMPRSS15 SLC67A1 ITPKB DLGAP3 KLF15 PTPRN TGFBR3 DNALI1 EGLN3 SH3BP2 ENTPD1 PRKCG PLCB4 HSPA4L COL4A1 PKP4 ADM2 PMP22 SH3GL2 TPM2 CRHR1 UBE2E2 LMNB1 ASH2L NFKB1 SLC25A19 HLF PIP4K2A FLNA H2AJ KCNJ3 RAB3B ADAMTS4 HMOX1 SEMA3E GPR37 PACSIN1 MICU1 PAIP2B PLCD1 PRKCB ITGB3 STARD5 SKIC2 NETO1 SCG2 TEX15 KCNC1 CLDN6 LRRC75B SGSH ASPSCR1 SYTL1 LRAT DNAH5 CHRNA7 BLVRB SAP30L TJP3 SYT13 RBM5 SLC7A1 COL2A1 ARSK GPR176 KIAA0319 RBM3 GABRG3 SEMA6B GRIN3B STXBP5L SLC4A11 KBTBD8 KCNH1 CAMK2G PPAT HLA-C NAPG PRRT1 AKR7A2 ADCY6 PLCD3 TFEB TLR5 FKBP10 SSBP2 KIAA1755 COL8A2 MMP15 SUV39H1 PRDM5 SLC18A3 SLC8B1 NPTN TSPO RASGRP2 RASGRF1 DCUN1D5 PFKP PIK3CD GRIK5 RTN4RL2 RRM2B HSPA2 VWA5B2 SEMA3B CALCRL FRK TAP1 SLC2A3 FADS2 UNC80 SYDE1 H6PD IRF5 RNASEL LAMA2 ADRB2 SAT2 RAB26 MPV17L2 RAB3IP

Column: 41398_2022_1898_MOESM4_ESM.xlsx-PPI_hub_nodes-Top_10_hub_nodes_in_the_PPI_network_identified_by_different_algorithms
Caption: P < 1.0E-16 with a majority of the overlapped ASD risk genes included (Fig. **3**)  Supplementary Table 3
Genes (11): GABBR1 GPER1 ADCY5 CHRM4 SSTR2 ADCY6 GNG7 DRD2 GNG4 MCC GPR37

Column: 41398_2022_1898_MOESM4_ESM.xlsx-PPI_hub_nodes-Unnamed_1
Caption: P < 1.0E-16 with a majority of the overlapped ASD risk genes included (Fig. **3**)  Supplementary Table 3
Genes (10): SSTR2 GPER1 GPR176 CHRM4 C5 HRH2 ADM2 GPR37 DRD2 HEBP1

Column: 41398_2022_1898_MOESM4_ESM.xlsx-PPI_hub_nodes-Unnamed_2
Caption: P < 1.0E-16 with a majority of the overlapped ASD risk genes included (Fig. **3**)  Supplementary Table 3
Genes (10): ADCY5 SNAP25 HDAC1 COL1A1 SYT1 GNG4 GNG7 H2AC6 H2AJ ADCY6

Column: 41398_2022_1898_MOESM4_ESM.xlsx-PPI_hub_nodes-Unnamed_3
Caption: P < 1.0E-16 with a majority of the overlapped ASD risk genes included (Fig. **3**)  Supplementary Table 3
Genes (10): ADRB2 PRKCB PLCG2 TP53 GNG4 SNAP25 HDAC1 GNG7 ADCY5 ADCY6

Column: 41398_2022_1898_MOESM4_ESM.xlsx-PPI_hub_nodes-Unnamed_4
Caption: P < 1.0E-16 with a majority of the overlapped ASD risk genes included (Fig. **3**)  Supplementary Table 3
Genes (10): ADRB2 GABBR1 GNG4 GPER1 DRD2 PRKCB ADCY6 GNG7 ITPR2 ADCY5

Column: 41398_2022_1898_MOESM4_ESM.xlsx-PPI_hub_nodes-Unnamed_5
Caption: P < 1.0E-16 with a majority of the overlapped ASD risk genes included (Fig. **3**)  Supplementary Table 3
Genes (10): GNG7 ERBB2 ADRB2 TGFB1 SNAP25 TP53 PRKCB ITGB3 BDNF NFKB1

Column: 41398_2022_1898_MOESM4_ESM.xlsx-PPI_hub_nodes-Unnamed_6
Caption: P < 1.0E-16 with a majority of the overlapped ASD risk genes included (Fig. **3**)  Supplementary Table 3
Genes (10): NRG3 LMNB1 TP53 KEAP1 COL4A1 MCL1 BDNF ERBB3 CCND1 OGT

Column: 41398_2022_1898_MOESM4_ESM.xlsx-PPI_hub_nodes-Unnamed_7
Caption: P < 1.0E-16 with a majority of the overlapped ASD risk genes included (Fig. **3**)  Supplementary Table 3
Genes (10): ADRB2 GNG7 ITPR2 PLCG2 GNG4 ERBB2 ITGB3 PRKCB PRKCG TP53

Column: 41398_2022_1898_MOESM4_ESM.xlsx-PPI_hub_nodes-Unnamed_8
Caption: P < 1.0E-16 with a majority of the overlapped ASD risk genes included (Fig. **3**)  Supplementary Table 3
Genes (10): TP53 PRKCB GNG4 GNG7 PLCG2 BDNF LMNB1 ITPR2 ERBB2 ITGB3

Column: 41398_2022_1898_MOESM4_ESM.xlsx-PPI_hub_nodes-Unnamed_9
Caption: P < 1.0E-16 with a majority of the overlapped ASD risk genes included (Fig. **3**)  Supplementary Table 3
Genes (10): NFKB1 SNAP25 TP53 ADRB2 KEAP1 ERBB2 PRKCB BDNF FLNA ITGB3

Column: 41398_2022_1898_MOESM4_ESM.xlsx-PPI_hub_nodes-Unnamed_10
Caption: P < 1.0E-16 with a majority of the overlapped ASD risk genes included (Fig. **3**)  Supplementary Table 3
Genes (10): CCND1 FLNA ADRB2 BDNF SNAP25 PRKCB ITGB3 ITPR2 ERBB2 TP53

Column: 41398_2022_1898_MOESM4_ESM.xlsx-PPI_hub_nodes-Unnamed_11
Caption: P < 1.0E-16 with a majority of the overlapped ASD risk genes included (Fig. **3**)  Supplementary Table 3
Genes (10): SYDE1 PLEKHG5 UNC93B1 TP53I3 RGS7BP NFAM1 SYNPR PPP1R13L TGFBR3 LMOD1
